Paper: PMC12675285
Gene lists read by software from the paper's tables and supplementary files (Rummagene). Names were converted to human gene symbols, whatever the organism studied; row order is not kept.

Column: 41586_2025_9574_MOESM13_ESM.xlsx-Extended_data_fig_3_a-Unnamed_1
Genes (6): CDH1 EPCAM FN1 KRT19 S100A4 VIM

Column: 41586_2025_9574_MOESM13_ESM.xlsx-Extended_data_fig_3_i-Unnamed_3
Genes (7): CDH1 EPCAM FN1 KRT19 S100A4 SPP1 VIM
